Paper: PMC3040597
Source: Rummagene, which extracts columns of genes from supplementary tables. Genes are given as human symbols even where the study used another organism, and not in the table's order.

Column: v1.xml-Table_1-Gene
Genes (9): ADIPOR2, CXCL8, EDNRA, IFRD1, MBL2, MSRA, SERPINA1, TCF7L2, TGFB1
